Paper: PMC3784965
Source: Rummagene, which extracts columns of genes from supplementary tables. Genes are given as human symbols even where the study used another organism, and not in the table's order.

Column: fgene-04-00191.nxml--Gene
Caption: symptomatic patients undergoing cardiac catheterization (Catheterization Genetics Study; CATHGEN), described elsewhere (Sutton et al., **2**)  SNPsALOX5APFAM5CKALRNLSAMPPLA2G7
Genes (5): KALRN, LSAMP, PLA2G7, ALOX5AP, BRINP3
